Paper: PMC12466372
Source: Rummagene, which extracts columns of genes from supplementary tables. Genes are given as human symbols even where the study used another organism, and not in the table's order.

Column: antioxidants-14-01100.nxml-Table_1-Gene_Names
Genes (5): POU5F1, DNMT3B, GAPDH, NANOG, FOXD3
